Paper: PMC6016891
Source: Rummagene, which extracts columns of genes from supplementary tables. Genes are given as human symbols even where the study used another organism, and not in the table's order.

Column: 10020_2018_22_MOESM1_ESM.xlsx-Sheet1-Unnamed_0
Caption: examined site specific keratins expression in all five different anatomical sites with or without HPV**1**  Figure S1. Heat map showing the relative gene expression level of keratins among five different stratified human keratinocytes with or without HPV16 transfection. To generate a keratins heat map. All keratin genes, KRT-1 to KRT-86 on the illumina human HT-12v4 expression array were aligned and assigned colors corresponding to the relative expression levels, comparing triplicate cultures of (Strid et al. 2009) types of normal human keratinocytes (NHK) with triplicate cultures from each type transfected with HPV16. KRT-12, − 18, − 20, − 22, KRT-25 to KRT-77, KRT-79, and KRT-82 to KRT-86 were excluded because all 10 triplicates had average expression levels that were below the 95th percentile of all genes on the chip. (XLSX 13 kb)
Genes (20): KRT1, KRT10, KRT13, KRT14, KRT15, KRT17, KRT19, KRT2, KRT23, KRT24, KRT3, KRT4, KRT5, KRT6A, KRT6C, KRT7, KRT78, KRT8, KRT81, KRT9
